Source: Rummagene, which extracts columns of genes from supplementary tables. Genes are given as human symbols even where the study used another organism, and not in the table's order.

Genes (136): TCF25 RHBDL2 PCYT1B HSD17B7 RAC3 IPO4 VAPB AAK1 GIT1 HSD3B1 CDS1 EVI5 PPP1R1B TGFBR3 ULK1 MANBA FAIM2 FOS CLDN5 COPA CDO1 TARS3 PPM1M COL6A1 FADD HSD17B11 FMN2 PTTG1IP GET4 BMAL1 SLC38A2 PHF20L1 EPC1 PON2 MRPL2 CDKN1C DCTPP1 UBAP2L KLF2 COG6 ATMIN SERPING1 NRXN2 DRD2 PDE10A DAZAP1 TMUB1 NIPSNAP1 RNF41 ARPC3 BCL2 EMB PARP1 CDK10 PTGDS RNF141 MCL1 IFITM3 CIAO2B KCNC4 S100A11 KCNA5 PER2 HMGN3 C1QTNF4 FCGRT SRSF5 MRPS17 MRPL22 JMJD6 VWF GADD45G EGR2 SWT1 AP1S1 GNPTG PDE1B PRPF3 KCNAB1 IARS2 SMARCA4 HSPH1 PALMD RARB TIAM1 EFNB1 SPARC SGIP1 SHF TBC1D17 SRXN1 NCAPH2 SGMS1 NUTF2 SPSB3 AHNAK FAM131A FKBP9 CX3CL1 RFX2 ITPR1 RALY HTRA1 STX6 BCAP31 TSEN15 NACC1 CCND1 TYRO3 EPN2 POU6F1 SQSTM1 AVPI1 IFITM2 MGP DCUN1D4 SBK1 NBL1 GRN UBL4A PER1 POMGNT2 ACTN2 ANP32A PSMB2 DRD1 CLK4 PDYN CD99L2 KEAP1 CCN2 POLR1H PRPF38B SERPINF1 DNAJC7 B2M
Column: pone.0059870.s005.xlsx-Table_S4-Table_S4
Caption: related to alcohol and we have compared their data with the present study in **Table S4**  Top genes differentially expressed in the present study and at least one other ethanol- or LPS-related study. (XLSX)  Click here for additional data file

Paper: PMC3612084
